Gene lists read by software from the paper's tables and supplementary files (Rummagene). Names were converted to human gene symbols, whatever the organism studied; row order is not kept.

Genes (18): AGPAT2, BRCA1, CEBPA, GDF11, GRN, GSK3A, HSF1, IL2RG, KL, MSRA, NGFR, PRKCD, PRKDC, PTK2B, RELA, STAT5A, TP53, VCP
Column: 41598_2025_17668_MOESM1_ESM.xlsx-Supplementary_Table_2-Supplementary_Table_2_AUC_of_the_genes_of_CAD_associated_aging_hallmark_gene_set

Paper: PMC12402253
